Paper: PMC12500498
Source: Rummagene, which extracts columns of genes from supplementary tables. Genes are given as human symbols even where the study used another organism, and not in the table's order.

Column: 12672_2025_3637_MOESM1_ESM.docx-0-Gene_Symbol
Genes (12): FNDC3B, WSB2, LRIG1, POLR2M, CXCL10, YBX3, WNK1, CLASP1, GRM4, ANXA1, DCTN1, HDLBP
